Paper: PMC11780320 (part 7 of 15)
Source: Rummagene, which extracts columns of genes from supplementary tables. Genes are given as human symbols even where the study used another organism, and not in the table's order.

Column: ALZ-21-e14375-s002.xlsx-modules_BA24-M12_Unassigned
Genes (1349): A1BG ABCA9 ABCB10 ABCB9 ABCD3 ABHD17A ABHD17B ABHD5 ABHD6 ABI3BP ACAD10 ACADS ACAP2 ACBD3 ACOT11 ACOX1 ACOX2 ACOX3 ACP1 ACP6 ACSF2 ACSL4 ACSM3 ACVR1 ADA2 ADAM10 ADCY2 ADCY6 ADGRF5 ADGRL3 ADHFE1 ADRA2A AEBP1 AGFG1 AGPAT3 AHDC1 AIDA AIMP2 AK3 AKAP8 ALDH1A2 ALDH1B1 ALDH3A1 ALPL AMBP AMFR AMT ANAPC4 ANGPTL4 ANK2 ANKIB1 ANKRD12 ANKRD17 ANKRD27 ANKRD39 ANKRD44 ANKRD45 ANKRD46 ANKRD50 ANO8 ANP32E AP1S2 AP2S1 AP5M1 APBA1 APBB2 APCS APOA1 APOB APOL1 APRT APTX ARAP2 ARB2A ARF3 ARF5 ARG1 ARHGAP25 ARHGAP27 ARHGAP4 ARHGAP42 ARHGEF10 ARHGEF18 ARHGEF7 ARID1B ARK2N ARL1 ARL2BP ARL5A ARMC6 ARMCX2 ARMCX3 ARPP21 ARSK ASAP2 ASPN ASTN2 ATG13 ATG16L1 ATG3 ATP11C ATP1B2 ATP2B4 ATP4A ATP5F1D ATP7A ATP9B ATXN3 B3GLCT BAG2 BANF1 BBS2 BBS5 BCAM BCAR1 BCAS2 BCAT2 BCL11A BCO2 BET1L BGN BMP2K BMPER BORCS5 BRSK2 BST1 BTBD1 BTBD17 BTBD9 BTF3 BUD31 C10orf105 C12orf57 C19orf25 C1QC C2CD2 C3orf38 C5AR1 C5orf22 C8A CABIN1 CACNA2D2 CACNB1 CADM3 CALB2 CALU CAMKV CAMP CAMSAP3 CAND2 CAPRIN1 CAPZB CARMIL1 CASD1 CASP7 CASQ2 CAVIN1 CAVIN3 CBLN4 CBX7 CCDC32 CCDC43 CCDC85A CCDC88A CCDC93 CCNH CCNY CCNYL1 CCP110 CCSER2 CCZ1B CD163 CD2BP2 CD58 CD81 CD99L2 CDC16 CDC42 CDH12 CDH5 CDH6 CDK5R1 CDK7 CENPC CEP170 CEP250 CEP97 CES2 CFAP418 CHAMP1 CHCHD2 CHERP CHIC1 CHID1 CHMP5 CHMP7 CHN1 CHST1 CHST15 CIBAR1 CISD3 CKMT2 CLASP1 CLDN11 CLDND1 CLIC2 CLIP2 CLNS1A CLOCK CLPP CLSTN1 CLTA CLYBL CMIP CMSS1 CMTM5 CNIH3 CNN1 CNNM4 CNOT2 CNP CNPY2 CNPY4 CNTFR COCH COG2 COG8 COL12A1 COL14A1 COL1A1 COL1A2 COL6A1 COL6A2 COLGALT1 COMMD8 CORT CPED1 CPNE5 CPTP CRABP1 CRH CRTC1 CRTC2 CRTC3 CSMD3 CTCF CTNNA2 CTNNBIP1 CTNNBL1 CTNND1 CTNND2 CTSF CUEDC2 CUTA CWF19L1 CXXC1 CYB561D2 CYBRD1 CYP27A1 CYP4F11 CYRIA CYTH3 DAAM2 DARS1 DCC DCN DCPH1 DDR1 DDRGK1 DDX27 DDX3Y DDX50 DENND2D DENND4A DENND6A DEPDC5 DES DGAT1 DGCR2 DGLUCY DHCR24 DHTKD1 DHX30 DIAPH2 DIP2A DIRAS2 DIS3L2 DKK2 DLC1 DMAC2L DMAP1 DNAAF9 DNAJB1 DNAJB5 DNAJC13 DNAJC16 DNAJC30 DNTTIP1 DOCK2 DOK1 DOP1A DPAGT1 DPF2 DPH1 DPH2 DPH6 DSP DST DTX3 DTYMK DUS2 DUS3L DUSP26 DVL1 DYNC1I2 DYNC1LI1 DYNC2I1 DZIP3 EBNA1BP2 ECM1 ECPAS EDC3 EDNRB EEF1A1 EEF1A2 EEF1AKMT1 EFCAB7 EFHD2 EFR3A EFTUD2 EHD4 EIF3D EIF3F EIF4E3 EIF4EBP2 EIF4G2 ELFN1 ELK1 ELOC ELP2 EML6 ENGASE ENPP5 ENTPD1 EPB41L4B EPHA2 EPHX1 ERAP1 ERAP2 ERG28 ERMAP ESF1 EXOC6B F13A1 F3 FABP1 FADS1 FAF1 FAM171A1 FAM217B FAM221A FAM91A1 FAR1 FARP1 FARP2 FARS2 FBLIM1 FBN1 FBXL16 FBXO21 FBXO33 FBXO38 FBXO44 FBXO6 FBXO7 FBXW11 FCGBP FCGR2A FCHSD2 FDX1 FERMT3 FERRY3 FEZ1 FGD5 FGD6 FGG FGL1 FGR FHIT FHOD1 FILIP1 FIP1L1 FKBP2 FKBP7 FKBP8 FLG2 FLRT1 FLRT2 FLRT3 FLT1 FLVCR1 FMC1 FMN1 FN1 FNBP1 FOCAD FOLH1 FOLR1 FRMD5 FRYL FSD1L FSTL1 FXN FXYD1 FYN GABRA4 GALNT1 GALNT11 GALNT2 GAN GATC GCDH GEMIN6 GEMIN8 GET1 GGCX GIT2 GJB1 GMIP GNA11 GNAI3 GNAQ GNAS GNB1L GNE GOLPH3 GORASP2 GOSR1 GOT2 GPAT4 GPATCH2 GPC5 GPN1 GPN2 GPNMB GPR37 GPRIN3 GPT2 GRB10 GRK5 GRM7 GSDME GSTM2 GSTM3 GSTM4 GSTM5 GSTT2 GTF2A2 GTF2B GTF2H4 GTF3C2 GTF3C3 GTF3C4 GUCY1A1 GUK1 GYS1 H1-10 H1-2 H1-3 H1-5 HAAO HACL1 HAPLN1 HBB HBD HBG1 HEATR5A HEATR6 HECTD4 HEPACAM HEPH HERC1 HEXIM1 HHIP HIBADH HLA-B HLA-C HLA-DRB4 HLA-E HLCS HMBOX1 HNRNPA2B1 HNRNPLL HNRNPU HOGA1 HOMER1 HPCA HPCAL1 HPS1 HPS4 HPX HRG HS6ST1 HSCB HSD17B7 HSD17B8 HSPB1 HTR1B HYPK ICAM1 ICOSLG IDH3B IFI35 IFIT2 IFT54 IFT88 IGBP1 IGF1R IGFBP2 IGFBP3 IGFBP4 IKZF1 IL18 IMPDH2 INAFM2 INF2 INIP INPP4B INPP5E INPP5J INSR INTS6 IPO13 IRAK4 IRS1 ISY1 ITFG1 ITFG2 ITGAV ITGB8 ITIH2 ITIH4 ITM2B ITPR3 JAG1 JAGN1 JAK2 KAT8 KBTBD6 KCMF1 KCNA1 KCNA2 KCNA3 KCNH1 KCNIP1 KCNIP3 KCNJ10 KCNK1 KCNMB4 KCNN1 KCNN3 KCNQ2 KCNQ3 KCTD4 KCTD7 KCTD9 KIAA0232 KIF1C KIF21B KIF2A KIT KLHL3 KPNA3 KPNA4 KRR1 KRT1 KRT10 KRT14 KRT16 KRT222 KRT5 KRT85 KRT9 KYAT3 LACTB LAIR1 LAMB1 LAMC3 LANCL2 LARP6 LBH LBP LDAH LDB2 LDHD LDLRAP1 LEMD2 LENG1 LGALS8 LGMN LIG3 LILRB1 LMAN2L LMBR1 LMCD1 LMF2 LMNA LMOD1 LOC102724023 LPCAT1 LPCAT3 LPP LRBA LRCH2 LRFN4 LRIG1 LRP1B LRP4 LRRC17 LRRC47 LRRC8B LRRC8D LRRFIP1 LRRTM3 LRSAM1 LSM14B LTBP3 LTF LUC7L3 LYNX1 LYRM9 LZTR1 M6PR MACO1 MACROD1 MAD1L1 MAF1 MAG MAGED4 MAN1B1 MANSC1 MAP2 MAP2K1 MAP2K2 MAP4 MAPK14 MAPK7 MAPK8IP1 MAPK8IP3 MAPK9 MARF1 MAST3 MBNL2 MCUB MDGA1 ME1 MEAK7 MED14 MED23 MED29 MELTF MEPCE METAP1D METTL13 METTL17 MFAP2 MFGE8 MFHAS1 MFSD6 MGARP MIB1 MICAL3 MID2 MIEF1 MIF MIGA1 MINDY2 MIS12 MKLN1 MLC1 MLX MMRN1 MMUT MOB2 MOCS1 MON1A MORC2 MOV10 MPG MPHOSPH8 MPND MPPED2 MPZ MPZL1 MRPL34 MRPL9 MRPS30 MRRF MRTO4 MSI1 MSI2 MT-ATP8 MT1H MTA1 MTCL1 MTCL2 MTHFD1 MTHFD2L MTHFR MTHFS MTMR7 MTRR MVK MVP MX1 MX2 MYH14 MYL6 MYO10 MYO18A MYO1D MYO1F MYO5B MYOF MYOM2 NAA20 NAA35 NAAA NACC1 NAIP NAMPT NAT10 NAV1 NCF2 NCK2 NCKAP5L NDRG4 NDUFAF5 NECAB2 NECAB3 NECTIN1 NEK4 NEK7 NELL2 NEU3 NFASC NFKB1 NFU1 NGLY1 NIBAN1 NID1 NINJ1 NINJ2 NIPSNAP2 NISCH NLGN1 NLGN2 NME4 NME7 NMNAT3 NMRK1 NOCT NONO NOP56 NPDC1 NPNT NPR2 NPRL2 NPRL3 NPY NRBP1 NRP2 NSMCE1 NSUN2 NSUN5 NTAN1 NTAQ1 NTMT1 NTNG1 NTRK3 NUDCD3 NUDT6 NUDT9 NUMBL NUP35 NUP37 NUP88 NUP98 NXF1 OAF OCIAD1 OGFR OGN OLFM2 OLFML1 OLFML3 OPALIN OPHN1 OSGEPL1 OTUB2 OTUD4 OTUD7A OTULIN OXSM OXSR1 P2RX4 PAAF1 PABPC1L2A PAK6 PALMD PAOX PAPLN PAPSS2 PARL PARP2 PARVB PAXIP1 PCCA PCDHGC3 PCOLCE PCP4 PCYT1B PDCD10 PDCL PDE10A PDE3A PDE4B PDE8A PDK4 PDLIM1 PDLIM7 PDYN PDZD11 PDZD2 PDZD4 PENK PEX16 PF4 PFKL PGBD5 PGM5 PHF2 PHKG1 PHLPP2 PIBF1 PIGK PIH1D1 PIK3C2A PIK3C3 PIK3R4 PIP5K1A PITRM1 PKIA PKN1 PKNOX2 PKP2 PLA2G15 PLA2G4C PLAA PLAC9 PLBD2 PLCG2 PLCXD3 PLEC PLEKHA6 PLEKHB2 PLEKHM2 PLIN1 PLOD1 PLOD2 PLP1 PLP2 PLPBP PLXNA3 PMCH PMM2 PNMA1 PNOC PNPLA7 PNPT1 PODXL2 POFUT1 POGK POGLUT3 POLDIP2 POLR1A POLR1D POLR1E POLR2C POLR2H POLR3E POTEF PPCS PPIH PPIL2 PPIL3 PPIP5K2 PPL PPP1CC PPP1R21 PPP1R8 PPP2R1A PPP2R2C PPP2R5A PPP2R5E PPP6C PPP6R3 PPT1 PRDX3 PRELID3A PRELP PREX1 PREX2 PRKAR2B PRKCI PRKCQ PRKCZ PRMT9 PROM1 PRPF38A PRPF8 PRPS2 PSMC2 PSMC3 PSMD1 PSMD11 PSMG2 PSMG3 PSTPIP1 PTAR1 PTBP2 PTGFRN PTGS1 PTK7 PTN PTPDC1 PTPMT1 PTPN12 PTPN4 PTPRM PUM2 PVR PYCR2 PYGM PYROXD2 QPCT QRICH1 QSOX1 QTRT2 RAB11FIP4 RAB13 RAB1A RAB22A RAB28 RAB29 RAB33A RABEP2 RABGAP1L RABGEF1 RAD23B RAI1 RALBP1 RALGPS2 RALY RANBP1 RAP1A RASA4 RASIP1 RASSF2 RB1 RBBP4 RBBP6 RBKS RBM15B RBM22 RBM39 RBMS1 RC3H1 RCC1L RCCD1 RECK REEP2 REEP6 RELN REPS1 RFC5 RFT1 RFX5 RGL2 RGS20 RGS7BP RHCE RHEB RHOQ RIGI RIMS3 RIOX1 RIPOR1 RLIG1 RNASE6 RNASEL RND2 RNF113A RNF139 RNF170 RNGTT ROBO2 RPAP1 RPL10 RPL12 RPL19 RPL22 RPL26 RPL30 RPL34 RPL36 RPL7L1 RPP30 RPS14 RPS18 RPS4Y1 RPS6KA2 RPS6KA3 RPS6KA5 RPS8 RRAS RRP12 RSPRY1 RTN4R RUNDC3B S1PR1 SAA1 SAA4 SAE1 SAFB2 SAMD14 SAMHD1 SART3 SCAMP4 SCARB1 SCG5 SCGN SCN1B SCN3A SCRG1 SCYL2 SDK2 SEC16A SENP8 SEPTIN4 SERAC1 SERPINA6 SETD1A SETD2 SETDB1 SEZ6L SF3B6 SFXN4 SGCD SGK3 SGPL1 SGSM2 SH3BP4 SH3D19 SH3GLB2 SH3RF1 SH3RF3 SIDT1 SIRAL2 SKIC2 SLC13A5 SLC14A1 SLC16A3 SLC1A6 SLC20A1 SLC24A4 SLC25A14 SLC25A18 SLC27A6 SLC2A1 SLC2A5 SLC30A1 SLC35E3 SLC35F1 SLC38A1 SLC38A3 SLC44A2 SLC4A1 SLC4A2 SLC4A7 SLC6A13 SLC6A6 SLC6A9 SLC7A11 SLC9A7 SLITRK2 SMARCA2 SMARCA5 SMC5 SMCHD1 SMG5 SMIM18 SMYD5 SNAP47 SND1 SNRNP40 SNRPA SNRPD3 SNTA1 SNX11 SNX18 SNX19 SORBS1 SORBS2 SORBS3 SORCS3 SOS1 SOX10 SOX11 SOX9 SP3 SPAG9 SPAST SPECC1 SPG11 SPIN1 SPON1 SPRED1 SQOR SQSTM1 SRCAP SRCIN1 SRGAP1 SRGAP2 SRRM2 SRSF3 SRSF5 SS18L1 SST ST7 STAB1 STAG1 STAG2 STAT6 STAU1 STK24 STK38 STK39 STMN3 STMN4 STOM STX2 STX5 STX8 STXBP3 SULT1A1 SULT1B1 SUPT16H SVIL SVIP SVOP SYNE1 SYNE2 SYNE3 SYNM SYT13 SYT3 SYT6 SZT2 TAB3 TAC1 TAFA2 TAGLN TAOK1 TAPBPL TBC1D23 TBC1D9 TBL1X TBL2 TCAIM TCF20 TCN2 TDRP TEF TENM1 TERF2IP TES TFIP11 TFRC TGFB1I1 TGFBI TGFBR3 TGM2 THAP4 THBS1 THOC3 TIMCC TIMM22 TIMP1 TIMP3 TLN2 TLR1 TLR3 TM6SF1 TM9SF1 TMC7 TMEFF2 TMEM119 TMEM123 TMEM141 TMEM151A TMEM168 TMEM179 TMEM63B TMEM68 TNIK TNR TNS1 TNS2 TOM1L1 TOMM34 TOP3B TOR1AIP2 TP53I11 TP53RK TPCN1 TPD52L1 TPGS2 TRAF6 TRAK1 TRAPPC10 TRAPPC3 TRAPPC8 TRAPPC9 TRIM21 TRIM24 TRIM4 TRIM9 TRIP4 TRIT1 TRMT1 TRMT11 TRMT2B TRMU TRPM3 TSLIG3A TSPAN15 TSPO TSR2 TSSC4 TSTD1 TTBK2 TTC19 TTC39A TTC39B TTC9B TTYH3 TUBA3C TUBGCP6 TWF1 TXNDC12 TXNDC5 TXNDC9 UBA2 UBAP2L UBASH3B UBE2L6 UBR5 UBXN10 UCHL5 UCK1 UEVLD UFSP2 UHRF2 UNC119 UNC13B UNC5A UNC5C UNC80 UNG UNK URM1 USO1 USP10 USP11 USP12 USP20 USP25 USP4 USP46 USP47 USP7 UTP20 UVRAG VAMP2 VAMP3 VAMP5 VARS2 VASN VAT1L VAV2 VEGFA VIM VPS13B VPS13C VPS29 VPS35 VPS35L VPS45 VTN VWC2L VWF VXN WASHC4 WBP1L WDFY2 WDR17 WDR77 WDR81 WDR82 WFS1 WHAMM WIPI2 WRNIP1 XIAP XPO4 XPO7 YAP1 YBX1 YBX3 YEATS4 YES1 YLPM1 YTHDC1 ZBTB20 ZC3HAV1 ZC3HC1 ZDHHC2 ZEB2 ZFP36L2 ZFP91 ZFYVE19 ZMIZ1 ZMYND8 ZNF483 ZNF598 ZNFX1 ZNRD2 ZZEF1

Column: ALZ-21-e14375-s002.xlsx-Top_25_hubs_BA24-Hubs_M1
Genes (203): ADCY9 ADK AIFM1 AKAP1 AKAP9 AKR7A2 ANKS1B ARF6 ARFGAP1 ARL4C ATP1A3 ATP1B1 ATP5MC1 ATP5MK ATP5PB ATP5PD ATP5PF ATP6AP1 AURKAIP1 BCAP29 BMERB1 BPNT1 BSDC1 CAMK2A CAMK2B CAPZA1 CCDC3 CDC42BPB CEND1 CHCHD6 CISD1 CISD2 CIT CKAP4 CLGN CLPX CNKSR2 COG5 COL4A5 CORO7 COX5B COX6C COX7A1 COX7A2 COX7A2L COX7B COX7C COXFA4 CXCL14 CYB5B CYP4X1 DCUN1D1 DNAJA3 DNAJB11 DNAJB14 DNAJC19 DNAJC5 DPP9 ELMOD1 ERC2 ETF1 EXT2 GRHPR GRIA4 GRIN2A GRM5 GSTP1 GUF1 HCN1 HOOK1 HYOU1 KALRN KCNB1 KCNMA1 KIAA1217 KIF3A KIF3B KIFAP3 LACTB2 LETM1 LIPA LMBRD2 LYST MAOA MCUR1 MIA3 MICOS13 MICU1 MIMS1 MKRN1 MLEC MOB1B MPI MPP7 MRPL1 MRPL30 MRPL39 MRPL41 MRPL47 MRPL49 MRPS10 MRPS23 MTCH2 MYCBP2 MYO5A NALF1 NDUFA10 NDUFA5 NDUFA8 NDUFAF2 NDUFAF4 NDUFB11 NDUFB5 NDUFB6 NDUFB9 NDUFC2 NDUFS4 NDUFS6 NDUFS8 NDUFV2 NDUFV3 NHLRC2 NIPAL2 NKRF NMNAT2 NNT NPEPPS NRN1 NUBPL OSBPL8 OXA1L PCLO PDE4D PDHB PDHX PDK2 PEX14 PIGBOS1 PLCL2 POLRMT PPAT PRKAR1B PRKCE PRXL2A PSAT1 PSD3 PSMA1 PTDSS1 PTPN11 RALGAPA1 RALGPS1 RB1CC1 RCN2 RPL18A RPL21 SCAMP1 SCAPER SCN2A SDF2 SDHB SEZ6L2 SFXN1 SLC12A6 SLC16A7 SLC17A6 SLC25A10 SLC25A24 SLC30A9 SLC39A10 SLC39A3 SLC39A6 SLC8A1 SLK SLMAP SPCS1 SSX2IP STAU2 STK11 STX1B SUCLA2 SYNE1 TDRKH TIMM44 TKFC TMED2 TMEM126A TMEM181 TMEM259 TMEM35A TMX3 TOMM20 TOMM40 TOMM70 TRIO UBA1 UBE3B UQCRB UQCRQ USP33 UXS1 VDAC1 VDAC3 WARS2

Column: ALZ-21-e14375-s002.xlsx-Top_25_hubs_BA24-Hubs_M2
Genes (46): AK4 ALOX5AP ANGEL1 ARFRP1 ARL10 ARLN ARMC10 BSCL2 CABLES1 CLVS2 CNBP COMTD1 COPS7B CPEB3 DGKZ DMWD DNM1 EMC10 EXOSC1 GARNL3 HEXIM2 JAKMIP1 KDM2A LPCAT4 LYRM2 MRPL53 MRPL57 MRPS24 PCDH10 PEX3 PMVK PPP1R3F SEC14L5 SH2D3C SLC1A1 SLC25A46 SLC2A6 ST6GAL2 STAT5A SYNGAP1 TBC1D10A TCF4 TRAPPC1 UBAC2 USP15 ZMYM3

Column: ALZ-21-e14375-s002.xlsx-Top_25_hubs_BA24-Hubs_M3
Genes (43): ANKRD40 CANT1 DKC1 ECHDC2 GTF2E1 HACD3 HIVEP2 ILKAP JAKMIP1 KCTD15 LILRB4 LRRFIP2 MED22 MGME1 MMGT1 MOG MRPL50 NAT14 NBEAL1 NOC4L NUP107 PFKFB2 PNPLA8 PYCR1 RAB26 RAB2B RCBTB1 SEMA4C SFSWAP SIL1 SLC23A2 TANK TFB1M TIMM8B TIMMDC1 TMEM263 TNFRSF21 TNK2 TOR1A TRIM16 TRMT1L UBL7 ZCCHC3

Column: ALZ-21-e14375-s002.xlsx-Top_25_hubs_BA24-Hubs_M4
Genes (204): AASDHPPT ABCF2 ABI1 ABI2 ACTB ACTL6A ADO AGAP1 AKT1S1 ANTXR1 ANXA5 ANXA7 AP1B1 AP1G1 AP3S1 APPL1 ARPC4 ARSA ASPSCR1 ATP12A ATP6V1B1 ATP6V1B2 ATP6V1H ATPAF2 BCAN BCKDHA BCL2L1 BLOC1S1 BLOC1S3 BLVRB BOLA1 BORCS8 BYSL C9orf40 CA8 CADM1 CAPN1 CASTOR2 CBL CD63 CFD CIAO2A COA4 COPB2 COPS6 CRTAC1 CRYGD CRYZL1 CSPG4 CSTF2 CUL4B DCTN4 DCTPP1 DIP2C DLG3 DNM2 DNPH1 DOHH DPP7 DRG2 EHD1 EIF6 ERO1A ETHE1 EXOSC2 FADD FAHD2A FAM168A FDPS FDX2 FILIP1L FMC1 FUBP3 FUCA1 GAA GALE GAMT GAPDH GCC1 GDPGP1 GGACT GIMAP7 GLB1 GMPPB GNB2 GNB4 GSK3A GSKIP GSS HDDC3 HDHD3 HIKESHI HINT2 HLA-DRB5 HNRNPK HS6ST3 HSPBP1 HYI IDH3B IRF5 ISOC2 ITPA KBTBD11 KCTD12 KCTD5 LANCL3 LDB1 LGALS1 LGALS3 LSM6 MAN2B2 MANBAL MAP6D1 MAPK15 MARS2 MCCC2 MCEE MECR METTL26 MICAL1 MOB4 NAGK NAXD NCALD NCAM1 NCAN NIT1 NUBP2 NUDT18 OXLD1 PAK3 PAXX PCBP1 PEF1 PEPD PGLS PKM PLXNB1 PMPCB PMS2 POLD1 POLR2E POLR2G PPIA PRCP PRMT2 PRPSAP2 PRR36 PSMA5 PSMB3 PSMB4 PSMB5 PSMB6 PTPN14 RAB4B RAP1GDS1 RBMXL1 REEP5 RNF7 RNLS RPS20 RTN4RL1 RTN4RL2 SAR1B SFN SH2B1 SHMT2 SHPK SIAE SLC12A9 SLC26A2 SMU1 SNTB2 SPOCK3 SULT4A1 SUMO1 TBC1D22A TCEAL7 TECPR2 TKTL2 TMEM115 TMEM132A TMPO TOLLIP TPD52 TPP1 TSN UBE2A UBE2B UBE2D2 UBE2D3 UBE2V1 ULK2 UROD VIPAS39 VPS72 WASHC3 WASHC5 WDR13 XPOT XPR1 XYLB ZFYVE21 ZZEF1

Column: ALZ-21-e14375-s002.xlsx-Top_25_hubs_BA24-Hubs_M5
Genes (37): AKAP7 ANK2 BCL2L13 BOLA3 C1QL2 CHCHD4 CHGA CHGB CPLX2 DLD FAM185A FAM219A GAP43 GNG2 GPR158 GPRASP2 GPRIN1 IDS ISCU MAP6 MBP MRPL12 NAPB PACSIN2 PPP3CA PRRC2B RIMS2 SEPTIN3 SGIP1 SLC45A1 SNAP91 STRBP SYNRG TACO1 TCEAL5 TCEAL6 WASF1

Column: ALZ-21-e14375-s002.xlsx-Top_25_hubs_BA24-Hubs_M6
Genes (224): ABCE1 ACTR2 ADCY8 AFTPH AKAP11 AKT2 ALG5 ANKHD1 AP2A1 AP2A2 ARHGAP24 ARHGAP29 ARHGAP31 ARHGEF26 AS3MT ASAH1 ASPH ATL3 ATP11A ATP5F1E ATP6V1A ATP6V1D B4GAT1 BBIP1 BCAP31 BCLAF1 BET1 BLMH BNIP2 BRD8 BSG C18orf32 C1GALT1C1 CALR CAMK2G CANX CC2D2A CDC42BPA CDKN2C CEP290 CERK CLDN10 CLTB CMC2 CNBP CNIH4 COMMD9 COMT COP1 COPS4 COPS8 CUL5 CXCL5 CXCR4 DDR2 DDX39A DHX15 DNAJB6 EIF4H EPDR1 EPRS1 ERBIN ERH ERLIN2 ETFRF1 FAHD1 FASN FCGRT FOXJ3 FOXO1 G6PD GALNS GALT GCC2 GCLM GIMAP8 GIPC1 GLT8D1 GOLGA4 GOLGB1 GPR162 GPS2 HLA-DRA HM13 HTATSF1 HTD2 IDNK IFITM3 IFT74 IFT81 IKBIP INPP4A ITGA5 ITGA6 JDP2 JOSD1 JTB KANK1 KLHL9 KRI1 KRIT1 KXD1 LENG8 LIFR LIMS1 LNX1 LRPAP1 MAP1S MAP3K7 ME2 MEGF8 MOB3A MRPS16 MRTFA MYH9 N4BP2 NADK2 NAV2 NBN NECTIN2 NHERF2 NIPSNAP1 NOAZFP NPTN NRCAM NUCB2 OMA1 OPTN ORMDL2 PAFAH1B2 PALM PARP14 PCDHGA9 PCDHGB5 PET117 PEX19 PGM2L1 PHF14 PIK3IP1 PLEKHF2 POP1 POTEI PPIE PPIG PPP1CB PPP6R1 PRDM10 PRKCA PSMD4 PSMD6 PTRHD1 RAB27A RAC1 RAD50 RANBP2 RBL2 RBM34 REPIN1 RMC1 RNH1 RPS15 RPS27 RRAGA RSL1D1 RUFY1 SDC2 SDCCAG8 SEC62 SEH1L SHF SIAH1 SIPA1L3 SIRPA SIRT6 SLC16A1 SLC1A3 SLC29A1 SLC29A2 SLC33A1 SLC38A10 SLC39A7 SLK SLMAP SMAD2 SNU13 SRR SRSF4 SRSF6 SSH3 ST3GAL4 STAT3 STK4 STX4 TBC1D5 TECR TEX2 TGOLN2 TMCO1 TMEM165 TMEM192 TMEM41B TMOD2 TRIM38 TRIP11 TSPAN6 TSPYL2 TSPYL4 TUBB3 TUBGCP5 UBA7 UBAP1 UFL1 USP27X VAMP8 VANGL2 VMP1 VPS39 WDR53 WDR54 YTHDF1 ZBTB14 ZCCHC24 ZFP36L1 ZNF592

Column: ALZ-21-e14375-s002.xlsx-Top_25_hubs_BA24-Hubs_M7
Genes (565): ACIN1 ACLY ADA ADAM17 ADH5 ADRM1 ADSL AFF4 AGK AHNAK AIF1 AIMP1 AK1 AKAP10 AKAP12 AKR1A1 AKR1B1 AKT1 ALDH7A1 AMPD3 ARFGAP1 ARFGEF3 ARHGAP35 ARHGDIA ARHGDIB ARID4B ARL6IP4 ARPC1B ARPIN ASCC1 ASS1 ATF7IP ATP9A BAG1 BCAS1 BDH1 BKGD BLM BLOC1S2 BLOC1S5 BLVRA BOD1L1 BRD2 BROX BTD BTF3L4 BTK BZW1 C11orf98 C15orf40 C19orf53 C1orf174 C1orf52 C9orf72 C9orf78 CA2 CALCOCO2 CALD1 CAPG CAPN2 CBR1 CBX3 CBX4 CBX5 CCAR1 CCDC117 CCDC12 CCDC124 CCDC25 CCDC91 CD2AP CD53 CDC37 CDC5L CDKN1B CDKN2AIP CEBPG CELF5 CEP126 CETN3 CFDP1 CFL1 CFL2 CGGBP1 CHMP1B CHMP4A CHORDC1 CHTOP CLIC1 CLIC4 CLIP2 CLIP4 CMAS CMPK1 COL9A2 COPS3 COPS5 CORO1C COTL1 CPNE3 CROT CRYBG1 CRYGS CSRP1 CSRP2 CSRP3 CTNNA1 CTSL CYB5R1 CYB5R2 CYRIB DAP DBI DCTD DDX18 DDX39B DDX59 DEK DHX38 DIDO1 DLG1 DLG4 DNAJC17 DNAJC7 DNAJC8 DNMT3A DOCK9 DPH5 DPYS DYNLRB1 EDF1 EEA1 EFEMP1 EIF1B EIF2S2 EIF3G EIF3J EIF4B EIF4E EIF4EBP1 EIF5B EMC3 ENO1 ENOPH1 ENPP2 EPB41L3 EPS15 ERMN ESD EVI2B EXOSC9 EZR FABP3 FABP5 FABP9 FAIM FAM107B FAM151B FASTKD1 FBP1 FBXO41 FGFRL1 FKBP5 FMNL2 FNTA FPGT FRG1 GABARAP GABARAPL2 GADD45GIP1 GAK GARS1 GATAD2B GATM GBP1 GCSH GDAP1 GDI1 GDI2 GGCT GLOD4 GLTP GM2A GMFB GMFG GNPDA2 GSN GSTCD GSTO1 GTF2F1 HABP2 HADH HCFC1 HCLS1 HDAC2 HDGF HECTD4 HGH1 HIBCH HIRIP3 HMGB1 HMGB2 HMGN1 HMGN2 HMGN3 HMGN4 HMGN5 HNMT HNRNPAB HSPA1A HSPA2 HSPA4 HSPB8 HSPE1 HTT IAH1 IDE IDH1 IER3IP1 IFRD1 ILF3 IMPA1 INTS14 IRF2 IRF2BP2 ISG20L2 JMJD1C JPT1 KAZN KHDRBS1 KIAA1143 KIF13B KIF5B KIF5C KLC1 KNOP1 KTN1 LASP1 LDHA LDHB LHPP LLPH LRIF1 LRRFIP1 LRRTM1 LSM4 LSM7 LTA4H LYPLA1 MAIP1 MAP1A MAP1B MAP4 MAP4K4 MAP7 MAP7D3 MAPDA MAPKAPK2 MAPRE1 MAT2A MAX MED1 METAP2 METTL21A MIER1 MIF4GD MINDY3 MOAP1 MOCS2 MORF4L1 MORF4L2 MSL1 MSN MT-ND1 MT-ND2 MTAP MTDH MTPN MTSS1 MTUS1 NACA NAE1 NASP NBDY NCEH1 NCOA6 NDUFA12 NDUFS1 NDUFV1 NEBL NEDD1 NEDD8 NF2 NFIA NFIC NMI NMT1 NOL7 NPC2 NPM1 NSMCE3 NSRP1 NT5DC1 NUCKS1 NUCLEOLIN NUDC NUDT15 NUDT16L1 NUDT5 NUMA1 NUP153 NUP214 NUP62 OGDH OGDHL OGFOD1 OGT OLA1 OLFM3 OSBPL1A PA2G4 PABPC1 PADI2 PAFAH1B1 PAICS PAIP2B PAK1IP1 PAK2 PARD3B PARK7 PCNA PCNP PCTP PDAP1 PDCD5 PDCL3 PDE1C PDIA4 PDRG1 PDS5B PEA15 PEBP1 PFDN1 PFDN2 PFDN5 PFDN6 PFN1 PFN2 PGD PGK1 PGK2 PGM2 PGM3 PHAX PHF3 PHGDH PHPT1 PI4KA PICALM PINX1 PIP4K2A PIP5K1C PLEKHM1 PLRG1 PLS1 PLS3 PNPO POLDIP3 POLR2M POLR3F POMK PPIB PPP4R2 PRAM1 PRDX1 PRKACA PRKRIP1 PRPF19 PRRC2C PSIP1 PSMA3 PSMA4 PSMB7 PSMD10 PSME1 PTK2B PTMA PTPRC PTPRN2 PTS PYM1 QDPR QKI RAB21 RAB3GAP2 RAB6B RAB7A RAB8A RAB9B RACK1 RAD23A RALYL RANBP6 RBBP5 RBM17 RBM27 RBM8A RBPJ RCC2 RCSD1 RDX RECQL REEP3 RELCH RILPL1 RIMBP2 RIMOC1 RIOX2 RMND1 RNF169 RO60 ROCK1 RPF2 RPS21 RPS27A RPS7 RRBP1 RSF1 S100A1 S100A16 S100A2 S100B SAAL1 SBDS SCAF4 SCPEP1 SDE2 SELL SEPTIN10 SEPTIN2 SEPTIN9 SERBP1 SERF2 SERGEF SERPINB1 SERPINB8 SET SF3A1 SF3A2 SF3A3 SGTA SH2D4A SH3BGRL SH3PXD2B SHTN1 SIGLEC10 SIGLEC8 SKP1 SLC12A5 SLC25A27 SLC25A4 SLC8A2 SLTM SMARCC2 SMARCE1 SMC1A SMC6 SMNDC1 SNCG SNRPC SNX10 SNX14 SOD1 SOX8 SPAG7 SPEN SPG7 SPTBN1 SRC SREK1 SRP9 SS18 SSB ST13 STAM STAM2 STAMBP STIP1 STK10 STMN1 STMN2 STON1 STRAP SUGT1 SUMO2 SV2A SWAP70 SYF2 SYNCRIP TACC1 TALDO1 TANC2 TAOK2 TBCA TCEA1 TCEAL4 TGFB1 THOC2 THOC7 THRAP3 THYN1 TIGAR TLE4 TLN1 TMA7 TMPPE TMSB4X TNFAIP8 TOP2B TPD52L2 TPI1 TPPP TPPP3 TPR TPT1 TRIM2 TRIP10 TRMT6 TSLIG2 TSNAX TST TTC1 TTC38 TTL TWF1 TXLNA TXLNG TXN TXNL1 UBE2L3 UBFD1 UCHL1 UGDH UQCRC2 USP16 USP3 USP8 VAPA VBP1 WARS1 WASHC2A WASHC2C WBP11 WBP2 WBP4 WDR44 WNK1 XRCC4 YARS2 YWHAE ZC3H18 ZFAND3 ZFR ZFYVE16 ZMAT2

Column: ALZ-21-e14375-s002.xlsx-Top_25_hubs_BA24-Hubs_M8
Genes (48): ACACA ALAS1 ANKRD29 APH1A ARF4 ASB6 ATP5MF CDK5RAP3 CDO1 CLU CNOT1 CRACD CTDNEP1 DHX9 DUSP12 DYRK1A GPAA1 KDELR1 LAMTOR4 LIX1L MGAT1 MOGS MRPL17 MRPL35 NAA38 NCKIPSD NOVA2 NUP50 PCYOX1L PHKG2 PIGS RAPGEF3 RNF31 RPS25 SCN2B SEC24C SLC25A40 SLC35A3 SLC39A4 SNX15 STARD3NL SUN2 TMED9 TRIQK UBE3C USP9X VCPKMT WDTC1

Column: ALZ-21-e14375-s002.xlsx-Top_25_hubs_BA24-Hubs_M9
Genes (254): AAAS AARS2 AARSD1 ABCF1 ABHD11 ACSL1 ACSL3 ADCY1 AJM1 ALKBH7 AMACR AMN1 AP3S2 ARGLU1 ARHGEF2 ARHGEF4 ARL2 ATG2A ATG9A ATP2B2 ATP2B3 ATP5F1B ATP6V0A1 BCS1L BRAF BRI3BP BRK1 CARD11 CCDC102A CCDC177 CCM2 CD200 CD99L2 CDK12 CDK18 CHKA CKMT1A CLCN4 CLIP1 CNTNAP5 COA3 COMMD6 COPE COQ7 CORO2B COX6B1 CSNK2A1 CUX1 CYB5R3 CYC1 CYP2U1 DAD1 DAP3 DCLK1 DDX17 DENND4B DHRS7B DMTN DNM1 DOCK3 EDC4 EEFSEC EMC2 EPB41 ERP44 ESYT1 ESYT2 EXOC8 FAAH FADS3 FAF2 FASTKD5 FBXL2 FBXO27 FHIP1B FKBP15 FOXRED2 GABRB3 GABRG2 GBA2 GDE1 GFRA2 GIT1 GIT2 GLS GNAO1 GNAZ GPSM1 GRK6 GRWD1 HSDL1 ICAM5 JPH4 KCNAB2 KCTD21 KIFC2 KLHL22 KTN1 LGI4 LINGO2 LMAN2 LMO7 LRP1 LSM3 MAL2 MAN2A2 MAP2K7 MARCHF5 MARCKSL1 MBLAC2 MFN2 MLF2 MPP2 MPV17 MRFAP1 MROH1 MRPL23 MRPS18B MRPS34 MT-CO2 MT-ND3 MT-ND5 MTX1 MYORG MZT1 NDUFA11 NDUFA2 NDUFB4 NDUFB7 NDUFS2 NDUFS3 NELFE NGEF NME3 NMRAL1 NPTX1 NRXN1 NRXN2 NSMF NTRK2 NUDT19 NUP188 OSTC PAM PC PCBP3 PCSK1N PDF PEX11B PFKP PGAM5 PGRMC2 PHAF1 PHB1 PIK3R1 PIN1 PLD3 PLSCR3 PLXNA2 PLXND1 PNKD POLR2K PORCN PPTC7 PRKCB PSMD5 RAB11A RAC3 RANBP3 RANBP9 ROCK2 RPS13 RPS4X SARM1 SARS2 SCCPDH SCFD2 SCOC SDR39U1 SEC22B SEC61B SEPTIN5 SFXN3 SGSM1 SLC22A15 SLC22A17 SLC25A11 SLC25A12 SLC25A19 SLC25A22 SLC25A23 SLC25A25 SLC41A3 SLC43A3 SLC6A8 SLIRP SNX3 SPIRE2 SPTBN1 SPTBN2 STK32C STRADA STT3A STX16 STX3 SUN1 SURF1 SV2B SYNGR1 SYNGR3 TAOK3 TBC1D10B TBC1D17 TBC1D25 TCP11L1 TECPR1 TEX264 THEM6 TK2 TLE3 TMEM109 TMEM127 TMEM130 TMEM147 TMEM160 TMEM177 TMEM222 TMEM43 TMEM65 TMT1A TOMM22 TPRG1L TRA2A TRAP1 TRIM3 TSC2 TSC22D1 TSC22D3 TSLIG3C TSPYL1 TTYH1 TUBA4B TUBB TUBB1 TUBG1 TUT1 UQCRC1 VDAC2 VMA21 VPS4A VPS51 WDR37 WDR7 YJEFN3

Column: ALZ-21-e14375-s002.xlsx-Top_25_hubs_BA24-Hubs_M10
Genes (40): ACYP2 ADSS1 AMER2 CCS CORO1B CPPED1 CRK CYTH1 DAG1 DPYSL5 ELAC2 FN3K FSCN1 GCHFR GTF2F2 HSPA6 INPP1 IST1 KHSRP LARS1 LSM8 MEMO1 MPST NANS NXT1 PLCG1 RNASE1 SCRN1 SFPQ TARS3 TBC1D12 TNC TTC9 UAP1L1 UBE2O UFD1 WWC3 ZBTB33 ZC3H7A ZNF706

Column: ALZ-21-e14375-s002.xlsx-Top_25_hubs_BA24-Hubs_M11
Genes (88): ABCD2 ABLIM1 ACSL6 ACVR1C AFG3L2 AGO3 AK5 ANKS1B AP3B1 APEX1 ARFGEF1 ARFGEF2 ARHGEF9 ATL1 ATL2 ATP2A2 ATP2C1 ATP5F1C ATP5PO ATP8A2 ATPAF1 CAMK1G CDK5 CDKL5 CLPTM1 COX4I1 CREB1 DGKE DMXL2 DNAJC11 ELOF1 FASTKD2 FAT3 FLNB GAD1 GDAP1L1 GDPD1 GK GLS GLS2 HSPA12A IGSF3 INTS13 ITPR1 KCTD8 LAP3 LIMK1 LONRF2 LRPPRC MAPK8 MAZ MCTP1 MRPS7 MTHFD1L MTX3 MYRIP NBAS NDUFA3 NDUFA6 NDUFA7 NDUFA9 NDUFB3 NDUFS5 NF1 PCYOX1 PDK3 PDLIM3 PITPNM2 PPP2R5D PTCD1 PTER PTGES2 PUF60 RUSF1 RYR2 SAMM50 SERPINB6 SLC25A44 SLC4A8 SNPH SNX25 SNX6 SORD STXBP5L ULK1 UNC13A VAT1 VPS50

Column: ALZ-21-e14375-s002.xlsx-Top_25_hubs_BA24-Hubs_M12
Genes (340): ABCA9 ABCB10 ABCD3 ABHD17A ABI3BP ACAD10 ACBD3 ACOX3 ACSL4 ADAM10 AEBP1 AIDA ALDH1A2 ALDH3A1 AMFR ANKRD12 ANKRD17 ANKRD45 AP1S2 AP5M1 APCS APOL1 APTX ARF5 ARL1 ARL2BP ARMC6 ARMCX3 BCAT2 BGN BTBD9 BTF3 BUD31 C19orf25 CADM3 CAND2 CAVIN1 CBLN4 CCDC32 CCDC43 CCDC93 CCNH CCP110 CCZ1B CD163 CD2BP2 CEP170 CEP250 CFAP418 CHIC1 CHMP7 CLDN11 CLSTN1 CNP CNPY4 COG2 COL12A1 COL14A1 COL1A1 COL6A1 COL6A2 COMMD8 CPED1 CRABP1 CRTC2 CRTC3 CXXC1 CYB561D2 DAAM2 DCN DENND2D DHX30 DIRAS2 DLC1 DNAAF9 DNAJC13 DNAJC16 DNAJC30 DOK1 DOP1A DSP DTYMK DUS3L DVL1 DYNC1I2 EBNA1BP2 EFHD2 EFTUD2 EHD4 EIF4E3 ELOC EML6 EPB41L4B ERG28 ESF1 F13A1 FADS1 FARS2 FBN1 FBXL16 FGD5 FGR FKBP7 FKBP8 FLRT2 FLVCR1 FMC1 FNBP1 FOLH1 FOLR1 FRMD5 FRYL FYN GATC GNAI3 GNAS GNE GPAT4 GPC5 GPR37 GRK5 GRM7 GSTM2 GTF2H4 GTF3C2 HAAO HECTD4 HHIP HNRNPU HOMER1 HPX HS6ST1 HSCB HSD17B8 HTR1B HYPK ICOSLG IFI35 IFT88 IGFBP2 IL18 INIP INPP4B ITFG1 ITIH2 JAG1 KAT8 KBTBD6 KCMF1 KCNIP1 KIAA0232 KLHL3 KRR1 LAMB1 LDB2 LENG1 LMOD1 LPCAT1 LPCAT3 LRBA LRRC17 LRRC8B LRRC8D LRSAM1 LTBP3 M6PR MAD1L1 MAF1 MAG MAPK8IP1 MAST3 MED29 METTL13 MFAP2 MFGE8 MIB1 MID2 MIF MMRN1 MOB2 MPG MPHOSPH8 MRPS30 MRTO4 MTRR MYO1D MYOF NAAA NCKAP5L NDUFAF5 NECAB2 NIBAN1 NINJ1 NISCH NLGN1 NME7 NOCT NPR2 NSMCE1 NTRK3 NUDT6 NXF1 OAF OLFM2 OLFML1 OLFML3 OPALIN OXSM PABPC1L2A PAPSS2 PARVB PDCD10 PDE8A PDK4 PDLIM1 PEX16 PGBD5 PHF2 PHLPP2 PIGK PIH1D1 PKN1 PLAC9 PLCG2 PLEKHM2 PLP1 PNMA1 PNOC POLR3E PPIL2 PPP2R2C PRKAR2B PRKCZ PRMT9 PROM1 PRPS2 PSMG3 PSTPIP1 PTAR1 PTPN12 QPCT RAB11FIP4 RASIP1 RBBP4 RBBP6 RBKS RC3H1 RCC1L REEP2 REEP6 RFC5 RFX5 RGL2 RIPOR1 RND2 ROBO2 RPL12 RPL34 RPL36 RPP30 RPS6KA2 RPS6KA3 RUNDC3B S1PR1 SCG5 SENP8 SEPTIN4 SERPINA6 SETD2 SEZ6L SGK3 SGSM2 SKIC2 SLC14A1 SLC25A14 SLC25A18 SLC27A6 SLC2A1 SLC35E3 SLC44A2 SLC4A2 SLC6A9 SLC9A7 SMC5 SNAP47 SNRPA SNRPD3 SNX19 SORBS2 SOX9 SPAG9 SPAST SPECC1 SPG11 SRRM2 ST7 STAG1 STAT6 STK38 SULT1A1 SVIL SVOP SYNE2 SYT3 TAGLN TBC1D23 TBL1X TCAIM TCF20 TEF TGFBI THAP4 TIMCC TIMP3 TMEM168 TMEM179 TMEM68 TRAK1 TRAPPC3 TRIM21 TSPAN15 TUBGCP6 TWF1 UBR5 UBXN10 UCHL5 UEVLD UFSP2 UHRF2 UNC119 USP11 WBP1L WRNIP1 XPO4 YBX3 ZC3HC1 ZEB2 ZMYND8 ZNF483 ZNRD2

Column: ALZ-21-e14375-s007.xlsx-Modules_AD-M1_Synapse
Genes (365): ABCD2 ABHD12 ABTB3 ACSL6 ADAM23 ADGRB1 ADGRB2 ADGRB3 ADPRHL1 AGPAT4 AIFM1 AIP ANKRD24 ANKRD34A ANKRD46 ANKS1B AP2B1 AP4S1 APBB1 APMAP ARFGEF1 ARHGAP21 ARHGAP44 ARHGEF9 ARL8B ARNT2 ATL1 ATP1A1 ATP2A2 ATP5ME ATP5PF ATP8A2 ATP9A ATRNL1 ATXN3 AVL9 BAALC BAG4 BLTP3B BRSK2 BSDC1 CA4 CACNA1B CACNA2D3 CADM3 CAMK1 CAMK2D CAMK2G CAMSAP1 CAP2 CCDC186 CCSAP CD47 CDC50A CDH12 CDH18 CDK14 CDK5 CDKL5 CELF2 CISD1 CIT CLEC2L CLVS1 CMPK2 CNNM2 CNOT2 CNTN3 CNTNAP2 COG3 COPG1 COPG2 COPS7B COQ3 COQ9 COX7C CPE CSMD2 CTNND2 CYP4X1 DARS2 DCP1A DDX46 DEGS1 DGKE DGKI DIRAS2 DLG2 DMXL2 DNAJA4 DNAJB11 DNAJB14 DNAJC11 DNAJC5 DNMT3A DSTYK DYRK1A EEIG2 EFNB2 EFR3B EIF4G3 ELAPOR2 ELAVL2 ELFN2 EPB41L1 EPHA5 ERC2 ERGIC3 EVI5 EXOC1 EXOC4 FARS2 FAT3 FBXL20 FIBP FLOT1 FLOT2 FRMPD4 GABRA2 GABRA3 GDPD1 GEMIN8 GK GLG1 GLS GLS2 GOLGA7B GORASP2 GPC5 GPD2 GRIA4 GRIPAP1 GUF1 HDLBP HEATR5B HECTD4 HERC1 HNRNPA0 HSPA12A IARS1 IDH3A IGF1R IGLON5 ILDR2 IMMT INPP5J IQSEC1 IQSEC3 ITSN1 JAKMIP3 JCAD JPH1 KALRN KCNA1 KCNB1 KCND3 KCNH1 KCNMA1 KCNQ3 KDELR1 KIAA0232 KIF3C KRT222 KSR1 LARS1 LEMD3 LGI1 LIMK1 LIN7A LNPEP LONRF2 LRP1B LRRC49 LSAMP LY6H LYST LZTS1 M6PR MAF1 MAGED4 MAOA MAPK8IP1 MAPK8IP3 MCF2L MCTP1 MFSD6 MGRN1 MIA2 MIA3 MICAL3 MICOS13 MLEC MPP7 MRAS MRPL21 MRPS27 MRTFB MTHFD1L MTMR1 MTMR6 MTX3 MYH14 MYO9A MYOM2 MYRIP NCS1 NDUFA6 NDUFA7 NDUFB11 NDUFB6 NECAP1 NECTIN1 NEURL4 NF1 NFS1 NFX1 NKIRAS1 NOS1 NOVA1 OGDHL OPCML OXCT1 PALM2AKAP2 PCDH19 PCYOX1 PDE4A PDK3 PDP1 PDPK1 PEX16 PEX5 PICK1 PIK3R4 PITPNM1 PLEKHA1 PLEKHM2 PLXNA4 PNMA2 POMGNT2 PPFIA4 PPM1L PPP1R9A PPP2R5E PREX1 PRKAA2 PRKAR1B PRKCE PRMT5 PTGES2 PTPN4 PTPRE PTPRG PTPRT PURA R3HDM2 RAB33A RAB35 RAB3GAP2 RALGAPA1 RAP1GAP2 RASA2 RASAL2 RASGRF1 RGS12 RGS7 RIC3 RICTOR RMND5A RNF126 RNF146 RPL13 RPL17 RPN1 RPS11 RPS15A RPS8 RUVBL2 RYR2 SACS SCAP SCAPER SCN1B SCN4B SEL1L SEPTIN6 SEPTIN7 SHC3 SHISA7 SHISA9 SLC22A23 SLC27A4 SLC9A1 SLC9A7 SLIT1 SLIT2 SLITRK4 SMYD3 SNAP25 SNRK SNX32 SPHKAP SPRY2 SRCIN1 SRGAP3 SRPRA SRSF1 STAU2 STIM1 STX18 STX1A STX5 STXBP5L SUGP2 SUPV3L1 SYNE1 SYT2 SYT4 TBC1D24 TBR1 TENM4 THNSL1 TIMM8A TMCC2 TMEFF2 TMEM106B TMEM126A TMEM35A TMPO TMTC3 TRAPPC10 TRHDE TRIM36 TRIM46 TRIO TTC39C TUBGCP6 UBA2 UBR3 UBR4 UBXN6 UNC13A UNC13C UNC5A UQCRFS1 UQCRQ USP10 USP15 USP20 USP35 VCPIP1 VDAC1 VPS13D VPS33A VPS33B VPS50 VPS8 VWA8 WDR26 WDR41 WWP2 YARS2 ZDHHC17 ZFYVE1 ZNF483 ZZEF1

Column: ALZ-21-e14375-s007.xlsx-Modules_AD-M2_Mitochondrial
Genes (232): ABHD11 ACBD6 ACE ADCY9 ADRA1B AKAP1 ANK2 ANKMY2 ARFGAP1 ASPNAT ATP1A3 ATP5MC1 ATP5PD ATP6AP1 AZI2 BCAP29 BCL2L13 BLTP3A BMERB1 BSDC1 CACNG3 CACNG8 CADPS2 CAMK2A CAMK2B CAPRIN2 CASD1 CASKIN1 CCDC127 CCDC90B CD151 CEND1 CHCHD4 CHCHD6 CHD3 CHD5 CHRM1 CHRM3 CISD2 CKAP4 CLGN CLPX CNKSR2 CORO7 COX6C COXFA4 CPLX3 CTHRC1 CYB5B DAPK1 DGKA DGKH DHRS7B DHX36 DLD DLGAP1 DNAJA3 DOP1A ECSIT EFCAB7 EIF3M ELAPOR1 ELMOD1 EMD FAIM2 FASTKD4 FBXO31 FHL2 FMN2 GDAP1L1 GLCE GNAL GOPC GPM6B GPR158 GPRIN1 GRIN1 GRIN2A GRM1 GRM2 GRM5 H4C1 HOOK1 HYOU1 IARS2 ICA1 ICA1L IDS KCMF1 KCNC2 KLHL3 LETM1 LETMD1 LMTK2 MADD MAEA MAP3K13 MARK1 MBP MID2 MIMS1 MLLT11 MOGS MRPL39 MRPL41 MRPL44 MRPL45 MRPL58 MRPS10 MRPS2 MRPS23 MRPS35 MRPS9 MT-ND3 MTCH2 MYO1B MYT1L NDUFA10 NDUFA5 NDUFAF1 NDUFAF2 NDUFAF4 NDUFAF6 NDUFB1 NDUFB5 NDUFB8 NDUFC2 NDUFS4 NDUFS6 NDUFS8 NDUFV3 NINJ2 NKRF NNT NRP1 NTN1 NUBPL NUDT19 NUP160 OSBP2 OXA1L PAK5 PCLO PCYOX1L PDF PDK2 PEX14 PIP5KL1 PISD PLCL2 PLGRKT PPFIA2 PPP1R16B PPP2R2C PPP2R5D PPP3CA PRKCB PRKDC PRRT2 PRXL2A PSD3 PTAR1 RAB11FIP5 RAB24 RALGPS1 RB1CC1 RDH11 RELL2 RGL2 RGS7BP RHEB RIMS2 ROGDI RPL28 SALL2 SCAMP1 SCN1A SCN2A SDF2 SEC61B SFXN1 SLC12A6 SLC16A7 SLC17A6 SLC20A1 SLC25A23 SLC30A9 SLC39A10 SLC43A2 SLC45A1 SLC4A8 SLC6A7 SLC7A14 SLC8A1 SLITRK5 SLMAP SMCR8 SMYD2 SPAST SPATA2 SPCS3 SRPRB STAB1 STK11 STK38L STRBP STRN4 STX1B SUCLA2 SURF1 SV2B SVOP SYT5 TBC1D4 TDRKH THSD7A TMEM181 TMT1A TMUB1 TMUB2 TMX3 TOMM40 TOMM70 TRAF3 TRUB1 TTYH1 TUBB6 UBR1 UQCRB USP33 VWC2 WARS2

Column: ALZ-21-e14375-s007.xlsx-Modules_AD-M3_Synaptic
Genes (232): ABCC5 ABCD3 ADAM22 ADCY2 AFG1L AGK AJAP1 ALG9 ALS2 ANGEL2 ANKIB1 ARCN1 ARFGEF3 ARHGAP35 ARHGAP39 ARHGEF12 ARMC8 ATAD1 ATG2B ATG3 ATP5F1A BBS2 BCAS3 BDH1 BIN1 BNIP1 BRSK1 BSN BTN2A1 C2CD2L CAMKK1 CAMKK2 CAMLG CBARP CBLN2 CCDC85A CCDC92 CDH10 CDH8 CDIPT CELF5 CEP170 CKB CLCN4 CLNS1A CLPB CLTA CNIH3 COG4 COX4I1 CPD CPNE7 CRBN CRHBP CSMD1 CSMD3 DCAF1 DCAF11 DCP2 DDN DDRGK1 DDX41 DDX5 DDX50 DIRAS1 DLST DMAC2L DNAJC19 DOC2A DTX3 DTYMK EFL1 EFR3A EIPR1 EMC1 EMC3 EML6 EPHX1 ERLEC1 EXOC6 FARSA FBXO44 FLCN FRMD8 FXR1 FXR2 FXYD1 FYN GABBR2 GALK1 GATB GNB5 GPC1 GRAMD1C GRID1 GRK2 GSTK1 HAX1 HECW1 HECW2 HGH1 HMOX2 HNRNPA2B1 HOMER1 HTT INPPL1 IQSEC2 ISCA1 KCNA2 KIAA0513 KIAA1549L KPNA4 L1CAM LMAN1 LRFN5 LRP1 LRPPRC LZTS3 MAP2K4 MATK MATR3 MCF2L2 MRPL1 MRPL11 MRPL28 MRPL37 MRPL50 MRPS15 MRPS25 MRPS31 MTARC2 MTOR MYH10 NAA38 NARS2 NEGR1 NOVA2 NT5C1A NTNG2 NTRK2 NUAK1 OLFM1 PCDH1 PCDH7 PCSK2 PDHX PGAM5 PHKG2 PKP4 PLEKHG5 PLXNA1 PMM1 PMPCA PNPLA6 POLDIP2 POR PPIP5K2 PPP1R16A PPT1 PRICKLE2 PRKAA1 PRMT8 PSMC6 PTK2B RAB37 RAB3C RAB3GAP1 RAP2C RDH13 RETREG3 RMND1 RNF11 RPH3A RPL3 RPRD1A RPS14 RPS18 RTCA RUSC1 SCFD2 SDHA SEPTIN5 SGSH SIRT5 SLC31A1 SNAP29 SNPH SNX30 SNX4 SORL1 SPATA20 SSH2 STBD1 STUB1 STX12 SYN3 TAOK2 TARDBP TBC1D10A TBK1 TBL2 TECPR1 TFIP11 TLE3 TMEFF1 TMEM214 TMEM275 TRIM28 TRMT2A TSC1 TSC22D2 TUBB2B TUBG2 UBA5 UBR2 UCKL1 UNC119B UNC80 UQCC3 VAMP1 VGF VPS11 VPS16 WDR18 WHAMM WIPI2 WNK2 YIF1B ZC3H7B ZFYVE28 ZFYVE9 ZNF365
